Paper: PMC7278081
Gene lists read by software from the paper's tables and supplementary files (Rummagene). Names were converted to human gene symbols, whatever the organism studied; row order is not kept.

Column: 12943_2020_Article_1216.nxml--Regulator
Caption: high expression of METTL3 were prone to occur lymph node metastasis and distant metastasis [5**4**]  The m6A protein alterations are correlated with clinicopathological featuresMETTL3/ WTAPMETTL3/METTL14/YTHDF1/YTHDF2/FTO/ALKBH5METTL3WTAP/RBM15/YTHDF1/ ALBKH5FTO/ IGF2BP1METTL3/YTHDF1KIAA1429/ IGF2BP1WTAPMETTL14YTHDF2FTOYTHDC2YTHDF1IGF2BP2ALKBH5IGF2BP1
Genes (10): METTL3, WTAP, YTHDF2, ALKBH5, YTHDC2, IGF2BP2, YTHDF1, IGF2BP1, FTO, METTL14

Column: 12943_2020_1216_MOESM1_ESM.docx-0-Unnamed_0
Caption: cBioPortal database. The overall average alterations frequency of m6A proteins ranged from 0 to **1**  Additional file 1: Table S1. The alterations frequency of m6A regulators across 15 cancer types
Genes (19): YTHDF1, METTL3, IGF2BP2, YTHDC1, YTHDF3, YTHDC2, ZC3H13, FTO, RBM15B, IGF2BP1, HNRNPA2B1, WTAP, IGF2BP3, VIRMA, METTL14, ALKBH5, HNRNPC, YTHDF2, RBM15
